Paper: PMC5405522
Gene lists read by software from the paper's tables and supplementary files (Rummagene). Names were converted to human gene symbols, whatever the organism studied; row order is not kept.

Column: 12866_2017_1009_MOESM1_ESM.docx-0-RP_name
Caption: of Aspergillus species. The sample strains used in this study are summarized in Table **1**  The accession number (TrEMBL) of ribosomal protein biomarkers of genome-sequenced strains used in this study. (DOCX 22 kb)
Genes (21): RPS29, RPS28, RPL34, RPL36, RPS27, RPS16, RPL35, RPL37, RPS24, RPL26, RPL29, UBA52, RPS21, HTR1E, RPL38, RPL32, RPS26, RPL39, RPS23, RPL27, FAU
